Paper: PMC8446362
Source: Rummagene, which extracts columns of genes from supplementary tables. Genes are given as human symbols even where the study used another organism, and not in the table's order.

Column: Table_3.XLSX-Sheet1-Table_S3_Meta-analysis_resluts_in_TC_genes_with_FDR_0_05
Caption: data sets were selected, and the results of the meta-analyses are summarized in Table **3**  Click here for additional data file
Genes (62): ACSBG1 ANTXR1 ARHGEF10 CASC3 CD52 CDC6 CDYL2 CLTA COL21A1 CREB3 CRTAP CSNK1G2 CSRP1 CYP4F3 DPF1 DUSP14 EDF1 EFHD1 EIF3I EIPR1 FBXO31 GET3 GFOD2 GIMAP2 GRPEL1 HOPX ID1 ITGB8 KLF15 LBR MAD2L1BP MED24 MED31 MID1IP1 MINDY1 MRPS7 MYL12A MYLK NMI NPNT ORMDL2 PIN1 PIP5K1B PLXNB1 PPP1R14C PSD2 PSMC3 RASL12 RIN2 RPS19BP1 RUVBL2 SCG2 SELENOP SLC12A4 SLC25A18 SNAP47 SSPN STK24 TM9SF1 TNS1 TRPV2 WDR74

Column: Table_2.XLSX-Table_S2-Table_S2_Meta-analysis_resluts_in_MTG_genes_with_FDR_0_05
Caption: meta-analyses are summarized in Table 3. Detailed information on the meta-analysis is shown in **Supplementary Tables 2**  Click here for additional data file
Genes (191): ABCC3 ABL1 ACADVL ACSBG1 ACTN2 ADAM17 ADIRF ALPI AMOTL2 AP4E1 ARHGEF10L ARHGEF3 ARL1 ASCL1 ATAD2B AXL AZI2 BAZ2B BCL2 C10orf88 CACNG4 CARTPT CD8A CENPM CERS2 CHGB CHST12 CITED2 CNTNAP1 COL1A2 COL5A2 COLEC12 COLGALT2 COPZ2 CPQ CRIPT CSPG4 CUX2 CXCL12 DARS1 DBI DCN DDO DDX56 DPEP2 DPYSL3 DUSP6 EEF1AKMT2 EIF2S1 EIF3F ERAP2 ERBB3 ETV2 EYA2 FAM13C FBXL7 FH FIP1L1 FOXC1 FRZB GAD1 GAS1 GEM GFAP GJA4 GNAT1 GTF2E1 H6PD HBP1 HECTD3 HEG1 HOPX HSD17B14 HTR4 ID1 ID3 INA INPPL1 IQGAP1 KCNIP1 KCNJ5 KCNK7 KCNV1 KIAA0408 KIAA0930 KRCC1 LAPTM4A LIPA LPXN LRP10 LSR MAP2 MED8 MFAP4 MKRN2 MMP19 MRPL44 MYEF2 MYH11 MYO10 MYOM1 MYOT NACA NAGLU NEFH NEK7 NEUROD1 NKX2-2 NME4 NOTCH1 NR2E1 NUDT21 NUP62 PALLD PARD3 PCDHA10 PCP4 PCSK1 PDCD6 PDE6A PDGFC PDGFRL PIDD1 PLAGL1 PLXNB2 PNPLA4 POU3F2 PPP1R3C PPP2R5A PRCP PRDX6 PRKCH RAF1 RBPJL REEP4 RNASE4 RNF130 ROBO3 ROCK1 RPH3A RPIA SCAMP3 SEMA3A SERGEF SKP2 SLC25A37 SLC27A5 SLC44A1 SLC6A12 SLC7A11 SLC7A8 SLCO3A1 SMOX SRSF4 STK4 STYK1 SUN2 TAF4 TBC1D9B TBL1X TFF2 TGFB1I1 TGFBR2 TIMM10B TLL2 TMEM151B TMEM43 TNS3 TPM2 TRAPPC3 TRIL TRIP10 TRIP6 UNC5B VASH1 WWC1 WWC3 WWTR1 XPC YAP1 ZBBX ZCCHC14 ZG16 ZHX2 ZNF212 ZNF221 ZNF26 ZNF266 ZNF281 ZNF516 ZNF532

Column: Table_1.XLSX-Table_S1-Unnamed_2
Caption: the PCG brain regions (PCG-22). Detailed gene lists of each NPM are shown in **Supplementary Table 1**  Click here for additional data file
Genes (381): ABCA1 ABCA6 ABLIM1 ACACB ACADVL ACYP1 ADCY2 ADGRA3 ADNP AFF1 AGT AHCYL1 AHDC1 ALDH2 ALDOC ANXA5 APC2 APOC1 APOD ARC ARF3 ARFGAP3 ARID5B ARIH2 ARPC1B ASAH1 ATIC ATP6V0A1 ATP9B AUP1 BCAS1 BDH2 BLZF1 BORCS8 BST2 BTBD2 BTN3A2 C1R C1S C5AR1 CADM3 CALCOCO2 CAPZA2 CBLB CBX6 CC2D1A CCDC85B CCN2 CD1C CD24 CD44 CD84 CDC25B CDKN1B CEBPZ CEND1 CEP170B CHI3L2 CKAP4 CKB CLTB CNN3 CNOT2 CNTFR COMT CORO1A CORO2B CPEB3 CPM CRYL1 CSRP1 CSRP2 CSTA CSTPP1 CTNND2 CTSB CTSD CTSS CX3CR1 CXCL10 CXCL11 CXCL9 CYP46A1 CYP4F3 DAAM2 DCLRE1C DDX21 DGKG DHCR24 DMXL1 DNAJC3 DPH5 DUSP6 DYNLL1 DYNLT1 ECHS1 EEF1A2 EGR1 EGR4 EIF2AK2 EIF4E ELF1 ELK1 EMP3 EMX2 EPAS1 EPHA3 ERBIN ERMP1 ETFB ETNPPL EZR FCGBP FCHSD2 FKBP11 FNDC3A FRYL FTL FXYD1 GAB2 GATB GBP1 GBP2 GCH1 GCSH GGCT GLRX GNAL GNAO1 GNG5 GOLIM4 GORASP1 GPNMB GPR162 GPR183 GPR37L1 GRB2 GRM1 GRN GRSF1 GSTM2 GSTP1 GTF2F2 H1-2 H2AC6 H2BC12L H2BC21 HERC6 HGS HIGD1B HLF HMOX1 HSD17B12 HTRA1 ICAM1 ID4 IDH1 IFI16 IFI44 IFI44L IFI6 IFIT1 IFIT3 IFITM1 IL16 IL1RAPL1 INTS8 IRF1 IRF2 IRF9 ISG15 ITGB3 JAG2 JTB JUND KANK2 KAZN KCNF1 KCNJ2 KCNS1 KIF1A KIT KLHDC3 L1CAM LAPTM4B LBR LEPROT LGALS3BP LGMN LPAR6 LRIG1 LRP10 LTF LY6E LYZ MAOA MAP2K2 MAP4K4 MAP6D1 MAPRE1 MARK2 MATN2 MAX MBOAT2 MBP MCC MERTK MGLL MLC1 MLST8 MNT MOBP MRPL16 MSX1 MTHFD2 MTUS1 MX1 MXI1 N4BP2L2 NACC2 NAPA NCOA1 NEBL NEDD8 NEFH NFAT5 NFATC2IP NGLY1 NMI NMT1 NNMT NPDC1 NPIPA1 NRG2 NTRK2 NUCB1 NUPR1 OAS1 OLR1 ORAI3 OSBPL11 P4HA1 PAAF1 PADI2 PAK2 PANX1 PAX6 PC PCNX2 PDIA4 PDXK PEX19 PGD PHACTR2 PHF14 PICALM PIEZO1 PINK1 PIPOX PLAAT4 PLCB4 PLEC PLIN2 PLSCR1 POLR2A POLR2E POLR2I PON2 PPIF PPP2R5B PPP6R1 PROS1 PRPSAP1 PRUNE2 PSD PSMB10 PSME1 PSME4 PTGS2 PTOV1 PTP4A1 PTPA PTPN4 PVALB RAB26 RAB27A RAB3A RAI14 RBMS1 RBP1 RGS16 RNASE1 RNF220 ROGDI RPL10A RPS25 RSAD2 RUFY2 S100A10 SALL1 SAMSN1 SAT1 SCRG1 SDC3 SDHA SEC14L1 SELL SERPINA7 SERPINF1 SERPING1 SERTAD2 SF1 SFN SGCB SGK1 SH3GL3 SHFL SHMT2 SLC12A2 SLC16A7 SLC17A6 SLC20A2 SLC22A17 SLC25A37 SLC25A6 SLC7A5 SLC7A7 SMARCE1 SNCG SNPH SORBS1 SOX9 SPATS2L SPTBN2 SREBF2 SRM SRPX SSBP2 SST ST13 STAB1 STAT1 STAT3 SYP SYT5 TCTA TGFBI TGIF1 TIMP3 TJP2 TM7SF2 TMEM140 TMEM144 TMSB10 TNC TOP1 TP53BP2 TPGS2 TRAF6 TRIM33 TRIP6 TTR TUBG2 TXNIP UBE2L6 UCP2 UFSP2 VAMP5 VCAN VEGFA VIM VPS39 WARS1 WNK1 YBX1 ZBTB16 ZBTB20 ZC3HAV1 ZMYND11 ZSWIM8 ZYX

Column: fnagi-13-727928.nxml--MTG
Caption: there were universal PPIs among them (as shown in Figures 6A,B). As shown in **Table 4**  Summary of nodes in the PPI networks of MTG and TCGene symbolISG15CXCL10STAT1GBP1CXCL11PSMB10GBP2ICAM1MX1NEDD8AGTHERC6IFIT1
Genes (10): ABL1 ASCL1 COL1A2 CXCL12 DCN GFAP MYH11 NEUROD1 NOTCH1 YAP1

Column: fnagi-13-727928.nxml--Unnamed_7
Genes (13): AGT CXCL10 CXCL11 GBP1 GBP2 HERC6 ICAM1 IFIT1 ISG15 MX1 NEDD8 PSMB10 STAT1
